Source: Rummagene, which extracts columns of genes from supplementary tables. Genes are given as human symbols even where the study used another organism, and not in the table's order.

Genes (3): PLIN1, PLPP1, TYROBP
Column: fgene-13-1095058.nxml--Gene_symbol
Caption: PPAP2A, and TYROBP were identified as hub genes in PVNS and RA (Figure 5F). **Table 1**  The details of hub genes in PVNS and RAPLINFPLD4PERIPPAP2APAP-2aLPP1TYROBPKARAP

Paper: PMC9853060
